Paper: PMC11934224
Gene lists read by software from the paper's tables and supplementary files (Rummagene). Names were converted to human gene symbols, whatever the organism studied; row order is not kept.

Column: JNC-169-0.nxml-TABLE_2-Human_gene_name
Genes (6): DNAJA1, KRI1, PRPF19, BAG4, BAG5, PATL1
